Paper: PMC4991477
Gene lists read by software from the paper's tables and supplementary files (Rummagene). Names were converted to human gene symbols, whatever the organism studied; row order is not kept.

Column: oncotarget-07-20584-s004.xlsx-Sheet1-Unnamed_3
Caption: Of interest, all of them were located on chromosome 8q (from 8q22 to 8q24) (**Table S3**)
Genes (6): PENK NSMAF TMEM68 CA8 RP1 RPS20

Column: oncotarget-07-20584-s004.xlsx-Sheet1-Unnamed_13
Caption: Of interest, all of them were located on chromosome 8q (from 8q22 to 8q24) (**Table S3**)
Genes (11): RAD54B SDC2 PTDSS1 TRIQK PDP1 INTS8 CDH17 MTDH MATN2 ESRP1 TSPYL5

Column: oncotarget-07-20584-s004.xlsx-Sheet1-Unnamed_16
Caption: Of interest, all of them were located on chromosome 8q (from 8q22 to 8q24) (**Table S3**)
Genes (6): OXR1 ANGPT1 RSPO2 ZFPM2 EIF3E IQANK1
